Source: Rummagene, which extracts columns of genes from supplementary tables. Genes are given as human symbols even where the study used another organism, and not in the table's order.

Genes (8): KLF15, CXCL16, SLC27A2, ABCA1, SIRT1, PON1, LDLR, SLC27A4
Column: 467_2024_Article_6595.nxml-Table_1-Research_organism

Paper: PMC12031794
